Gene lists read by software from the paper's tables and supplementary files (Rummagene). Names were converted to human gene symbols, whatever the organism studied; row order is not kept.

Genes (15): CAPNS2, CBX3, CDH1, COL6A3, CSTB, FGA, FGB, FGG, MPST, PAFAH1B2, RIDA, RPS12, RUVBL1, SERPINF1, THY1
Column: 41598_2021_Article_84904.nxml--Gene_ID
Caption: proteins with a minimum of two peptides were selected to minimize false-positive findings. Table **2**  Summary of differentially expressed proteins in corneal tissue after FD treatmentRIDACDH1RUVBL1THY1CAPNS2RPS12MPSTCSTBPAFAH1B2COL6A3RCJMB04_10b5SERPINF1FGAA2ML4CBX3FGBFGG

Paper: PMC7943770
